Source: Rummagene, which extracts columns of genes from supplementary tables. Genes are given as human symbols even where the study used another organism, and not in the table's order.

Genes (575): DYNC1H1, GNB1, U2AF1, PCMT1, SNRPD3, MRPS28, GMPPA, MRPL15, PARP1, DUT, PSMG4, RPS23, IQGAP1, RPS21, FLII, SLC25A5, CCT7, CD81, PIR, TALDO1, PSMA4, EIF3E, TTLL12, PCBP2, FKBP15, MEAF6, VDAC1, MCM2, RPL4, BAG6, PEF1, PSIP1, HNRNPF, PPIG, RANBP2, RARS1, SF3A1, TCERG1, PSMA3, ENO1, KPNB1, HNRNPA0, RPS15, CS, COPS5, RPA1, YARS1, XPOT, GNB4, BCAP31, EDC4, EIF2S2, EIF3I, PDCD11, RAB3GAP2, XRN2, DARS2, TRAP1, TMPO, HDLBP, COPZ1, PSMA6, STOML2, HCN1, CTSB, PRPF8, APMAP, PSMD12, POLA2, PRKAR2A, CAND1, RNH1, UQCRC1, S100A9, HNRNPD, ACAA2, PSAP, ATP6V1A, SLTM, NASP, ATP6V1B2, DYNC1I2, NSDHL, QNG1, ADH5, EIF5B, EIF2B1, PGM3, MRPS22, WDR18, PDS5A, CHAF1B, SLC25A6, HUWE1, ESD, GLA, PSMA2, FBL, SH3GL1, STMN1, TMED10, SKP1, SCFD1, ZCCHC8, SCARB2, MTHFD1, UTP15, RUVBL1, SNX9, DNAJC9, ZMPSTE24, MCM6, SLC25A3, SETD7, KRT85, ABCB11, DNAJA2, MRE11, FAF1, RFC4, DNPH1, XRCC5, PCNA, PPP3R1, GNB2, PUF60, ITGA2, RAD50, EPHX1, ANKRD26, PDHB, HSD17B10, TAGLN2, RPS16, KIAA1217, HNRNPAB, RACK1, PWP2, AARS1, SND1, RPS13, HSPD1, HDGFL2, KRT16, CPLX1, POGZ, VAT1, PDE12, RPL15, PFN1, RPL38, KRT8, EIF2S1, KRT9, ATOX1, ACTG1, PPP5C, M6PR, ANP32E, VPS16, DCD, ECHS1, DDX21, CAD, CAB39, RPL5, CSTF3, CPSF2, PSMC4, NUCLEOLIN, PSMA5, HMGCS2, TBC1D4, PSMD10, UGP2, TSR1, EPRS1, RPL30, SLC3A2, ADSL, HNRNPM, SMARCC1, FDPS, GPS1, RPS24, TCP1, EIF2B2, ADK, RPL23, LUC7L2, CREG1, CNOT1, CUL1, RPA2, SPTBN1, GTPBP4, EEF1G, TERF2IP, APEX1, CCAR1, POLR3A, CAP1, KRT10, MRPS27, ALYREF, LSM14A, GAPVD1, FANCD2, H3C15, SPRYD4, BUB3, DHX9, NRDC, KRT78, RCN2, XRCC6, UBA2, FMR1, PEX19, AFP, TLN1, HSPH1, PFN2, SNRPE, RRBP1, GRPEL1, U2AF2, CHD4, PRP4K, AP3D1, RTRAF, CDC42, SNX6, DENR, HNRNPC, COL9A2, COPE, ICA1, RDX, RAB35, TRIM28, SF3B1, GSTM3, UGGT1, COPG1, SMU1, SEC31A, RPL37A, TWF2, CES1, UROD, HPRT1, FASN, PSMC1, SUGP2, IARS2, SRRT, GRSF1, SMC4, TMEM147, FKBP4, GOT2, SYNCRIP, ABCF1, P4HB, MAD1L1, STUB1, HCFC1, RPL10A, TSLIG3B, NLN, PSMB1, PDCD6, CPSF1, SNRNP200, PFKL, RCC2, XPO7, IMMT, DARS1, COX5B, RPL11, SF3B5, VRK1, PRPF40A, PRDX3, COL15A1, DKC1, SAE1, HADHA, CLPB, PCBP1, KRT1, IFT25, COPB2, DYNC2H1, ACAT2, ATP5PO, MYH9, RPL32, RAB10, CALU, ACADS, MACROH2A1, ALB, CCT4, CLASP1, PSMB2, RPN2, KRT14, POLR1C, NIBAN2, MCM4, GGH, RAD23B, PHB2, EIF3K, AK2, PLBD2, BPHL, GFPT1, RPS8, HMBS, ACYP1, ARHGEF10L, PELP1, APIP, UBE3A, WDR3, POLDIP3, ALDOB, ATP5F1C, KTN1, RPL12, CORO1C, MTREX, RBM25, NDUFS1, SF3B6, HSP90AB1, RO60, DNAJC19, PSMB7, PEPD, DNAJB1, HADH, RPL31, XPO5, RPN1, RPL9, RPL8, RPS26, DDB1, KIF4A, AKR1B1, ILF3, BLMH, ABHD10, OAT, SMC2, RPSA, CCT6A, SLC2A1, STT3A, CRTAP, RRP12, ACADSB, PAFAH1B1, VDAC3, ABCE1, CCT8, SLC25A11, TJP2, PA2G4, ACTR2, RPS3A, LRRC47, EEF2, CLTC, THRAP3, PYCR1, DDX54, GPI, TXNDC17, ROCK2, HNRNPH3, TXNL4A, ASNS, DHX29, SF3B4, TXN, TSN, ATP2B1, APRT, ACE2, ECH1, IQGAP2, ILF2, PSMD1, LDHB, RTCB, OCRL, SAP18, AKAP1, HSD17B4, ETF1, HADHB, ATP1A1, GEMIN5, HEATR3, SSB, MSH2, YTHDC2, RPLP2, ACAT1, TIPRL, BCLAF1, ABCB1, CPNE3, DIS3, EXD3, SMARCAD1, MRPS25, MAT2A, RPL6, DHX38, EIF4A3, RECQL, VDAC2, AHCY, NPM1, TPR, TRAPPC3, SMARCC2, HNRNPL, NCAPD2, MAD2L1, PSMC2, NDUFS2, YWHAZ, CAPN2, NSF, IPO5, SSBP1, MYBBP1A, SERPINB6, GLG1, NAT10, RPS6, ACP1, SF3B3, RPLP1, HEATR1, RAB14, RPS12, PRKACG, RPS9, PPIH, COPS7A, COPA, SF3A3, PABPN1, EEA1, ANXA6, GART, LRPPRC, PSMB3, DDOST, NUP210, NOP56, HNRNPH1, CPS1, DNM2, PTBP1, SNRPG, NT5DC1, RPL23A, EYA3, DIAPH1, SF1, WARS1, FUS, NCSTN, DLAT, MRPL52, KRT2, RAN, MIF, LARP1, DHPS, PFAS, FAH, KRT5, IPO4, PRKDC, EXOSC7, INF2, NOP58, LAMP2, DHX37, ACACA, TOP1, RAB5C, PSMD6, PFDN2, H3C1, CYB5R3, PSAT1, PAICS, IFRD1, IPO9, PPP2R1A, AIFM1, RPS20, TBCE, SMC3, DHX15, PSMA7, RPL18A, MTHFD1L, CAPN1, HRNR, MYO1C, RPS7, PSPH, RAB8A, SUPT16H, NUDCD2, RPTOR, MPI, GMPS, ITCH, SRP68, TOMM20, PTGES3, WDR48, DDX1, COMT, MAP4, NUP155, PSMB6, PSMB4, NQO2, PRPF31, RAB13, SKIC3, EIF3G, PAPSS1, MDH2, EEF1D, CTPS1, DLD, BCCIP, FAM107B, RAVER1, ISOC1, RPS5, DDX46, U2SURP, SURF4, CLUH, COPS4, LNPEP, CCNA2, FBXO22, PSMB5, PRDX1, LMAN1, PSMD11, USP14, FARSB, NUDT5, ATOH8, XPO1, HYOU1
Column: mmc2.xlsx-proteinGroups-Gene_names

Paper: PMC11720444
